Paper: PMC6269509
Source: Rummagene, which extracts columns of genes from supplementary tables. Genes are given as human symbols even where the study used another organism, and not in the table's order.

Column: 41467_2018_7497_MOESM3_ESM.xlsx-Figure7_e-Correlation
Caption: Further information on research design is available in the **Nature Research Reporting Summary**  Source Data
Genes (29): OGN GPM6B VCAN COL5A1 ITGA11 INHBA FNDC1 ADAMTS1 ACTA2 IGF1 THBS2 ACTG2 DES FABP4 FN1 SULF1 COL3A1 POSTN FAP COL1A1 COL1A2 COL10A1 COL5A2 LUM SFRP2 MMP11 CTHRC1 CDH11 COL11A1
